Gene lists read by software from the paper's tables and supplementary files (Rummagene). Names were converted to human gene symbols, whatever the organism studied; row order is not kept.

Genes (9): MAP1LC3B, ISG15, SUMO2, UBD, UFM1, URM1, NEDD8, MAP1LC3A, SUMO1
Column: 41467_2024_54126_MOESM4_ESM.xlsx-Fig1b-Monomeric_KLHDC2-EloB_C; 41467_2024_54126_MOESM4_ESM.xlsx-Fig1c-Monomeric_KLHDC3-EloB_C; 41467_2024_54126_MOESM4_ESM.xlsx-Fig1d-KLHDC10-EloB_C

Genes (10): NEDD8, MAP1LC3B, UBD, SUMO1, URM1, MAP1LC3A, SELENOK, UFM1, SUMO2, ISG15
Column: 41467_2024_54126_MOESM4_ESM.xlsx-Fig1e-KLHDC1-EloB_C

Paper: PMC11568203
